Paper: PMC7249309
Source: Rummagene, which extracts columns of genes from supplementary tables. Genes are given as human symbols even where the study used another organism, and not in the table's order.

Column: 12906_2020_Article_2951.nxml--Targets
Caption: The information of key targets of degree centrality ≥ 50 was listed in Table **2**  Top 30 key targets of DMSCO acting on AD (degree ≥ 50)TP53MAPK1AKT1VEGFAINSIL6STAT3PIK3CAMAPK8MAPK3SRCAPPJUNEGFRHRASIGF1CTNNB1TNFMYCMMP9FGF2FOSCASP3CCND1PTENRELAHGFBDNFCDH1
Genes (29): STAT3, FOS, CASP3, BDNF, MAPK8, AKT1, IL6, CDH1, PTEN, PIK3CA, VEGFA, TP53, CTNNB1, APP, HGF, TNF, MAPK3, MMP9, FGF2, JUN, SRC, MYC, EGFR, INS, IGF1, HRAS, RELA, MAPK1, CCND1
